Paper: PMC3895871
Source: Rummagene, which extracts columns of genes from supplementary tables. Genes are given as human symbols even where the study used another organism, and not in the table's order.

Column: fimmu-05-00003.nxml--TNF_member
Caption: to potentially activate the non-canonical NF-κB pathway has increased. These include, in addition to Fn**1**  Effect of TNF superfamily members that activate non-canonical NF-κB in experimental models of murine atherosclerosisTWEAKFn14CD40CD40LBAFFRLTβRRANKCD70
Genes (6): TNFRSF11A, CD40, TNFSF12, CD40LG, CD70, TNFRSF13C
